Paper: PMC8623657
Source: Rummagene, which extracts columns of genes from supplementary tables. Genes are given as human symbols even where the study used another organism, and not in the table's order.

Column: v1.xml-Table_1-Gene_Analyzed
Genes (8): CHORDC1, CIAO2A, NOS3, VEGFB, CASP9, ANGPT1, RTN4, CASP8
